Paper: PMC9671850
Source: Rummagene, which extracts columns of genes from supplementary tables. Genes are given as human symbols even where the study used another organism, and not in the table's order.

Column: v1.xml-Table_2-Target_Gene
Genes (8): CD14, RPL32, FCGR3B, CD163, IL10, CD86, CD68, IL12A
